Source: Rummagene, which extracts columns of genes from supplementary tables. Genes are given as human symbols even where the study used another organism, and not in the table's order.

Genes (10): CXCR4, FOXA2, MIXL1, NANOG, PAX6, POU5F1, SOX1, SOX17, SOX2, TBXT
Column: 42255_2022_703_MOESM9_ESM.xlsx-Figure_5C-Unnamed_2

Paper: PMC9771800
